Paper: PMC3622213
Gene lists read by software from the paper's tables and supplementary files (Rummagene). Names were converted to human gene symbols, whatever the organism studied; row order is not kept.

Column: v1.xml-Table_1-Partner_gene
Genes (15): ADD3 ANKRD28 DDX10 DRC9 HHEX HMGB3 KMT2A LNP1 PHF23 PSIP1 RAP1GDS1 RARG SETBP1 TOP1 TOP2B
